Paper: PMC3762925
Gene lists read by software from the paper's tables and supplementary files (Rummagene). Names were converted to human gene symbols, whatever the organism studied; row order is not kept.

Column: v1.xml-Table_2-Target_mRNA
Genes (18): SDHD, COX10, GPD1L, DDX6, SEMA6A, CUL2, PSMD10, PDCD4, E2F3, COXFA4, SPRY2, SERPINE1, BCL2, ALOX5AP, RAD52, RAD23B, EFNA3, ISCU
